Gene lists read by software from the paper's tables and supplementary files (Rummagene). Names were converted to human gene symbols, whatever the organism studied; row order is not kept.

Genes (12): C2, C12orf57, C6, C5, PLAC8, TBL1XR1, C9, BBS9, C3, C4A, SUPT20H, C7
Column: RA-014-D3RA08974F-s002.pdf-8-Unnamed_0

Paper: PMC11112676
